Paper: PMC5993647
Source: Rummagene, which extracts columns of genes from supplementary tables. Genes are given as human symbols even where the study used another organism, and not in the table's order.

Column: v1.xml-Table_5-Unnamed_0
Genes (6): ATR, PHLDA2, IFNG, AMELX, FOXK2, STS
